Gene lists read by software from the paper's tables and supplementary files (Rummagene). Names were converted to human gene symbols, whatever the organism studied; row order is not kept.

Genes (6): TLR2, TLR3, TLR4, TLR7, TLR8, TLR9
Column: jcmm0014-2592.pdf-3-TLRs

Paper: PMC4373479
